Paper: PMC2824844
Source: Rummagene, which extracts columns of genes from supplementary tables. Genes are given as human symbols even where the study used another organism, and not in the table's order.

Column: main.nxml--Cytokine
Caption: vaccinated and unvaccinated infants were examined by Spearman's rank correlation, among the vaccinated group (**Table 2**)  Spearman's correlation coefficients (r) of cytokine responsesIFNγTNFαIL-2IL-1αIL-6IL-17IL-4IL-5IL-13IL-10IL-8IP-10MIP-1αG-CSFGM-CSF
Genes (11): IL7, IL2, IL5, IL6, IL17A, IL15, IL13, IL10, CXCL10, IL4, CCL2

Column: main.nxml--Unnamed_0
Genes (8): IL10, CXCL10, IL5, IL6, IL13, IL17A, IL4, IL2
